Paper: PMC5025555 (part 15 of 25)
Source: Rummagene, which extracts columns of genes from supplementary tables. Genes are given as human symbols even where the study used another organism, and not in the table's order.

Column: 12864_2016_3077_MOESM2_ESM.xlsx-Sheet_S5-Unnamed_93
Genes (769): AATF, ABT1, ADAM8, ADNP, ADNP2, AEBP1, AFF4, AGT, AHRR, AKNA, AKT1, ALX3, ANXA3, APEX1, ARHGAP35, ARHGEF2, ARID3A, ARID3B, ARID4A, ARID5A, ARRB1, ARRB2, ARX, ASCL2, ASH1L, ASPSCR1, ATF1, ATF4, ATF7IP, ATOH8, BACH1, BACH2, BARHL1, BARHL2, BARX1, BAZ1B, BAZ2A, BBX, BCL11B, BCL3, BCL6, BCLAF1, BCOR, BHLHE22, BHLHE40, BHLHE41, BMAL1, BMAL2, BMPR1A, BPTF, BRD3, BRF2, BTAF1, BTG2, CAMK1, CAMK1D, CASZ1, CAVIN1, CBFB, CC2D1B, CCND1, CCND2, CD19, CDCA4, CDCA7, CDCA7L, CDH1, CDK2, CDK3, CDK5, CDK9, CDKN2A, CDX1, CEBPA, CEBPB, CEBPD, CEBPG, CERS2, CERS5, CFLAR, CHD4, CHP1, CITED2, CLU, CMIP, CNBP, CNOT7, CNOT8, CREB3, CREB3L1, CREB3L2, CREB3L4, CREB5, CREBBP, CREBRF, CREM, CRTC1, CRTC3, CRY2, CSRNP1, CTBP1, CTCF, CTDP1, CTNNB1, CTNNBIP1, CTNND1, CUX1, CUX2, DAB2IP, DACH1, DACT2, DBP, DDX3X, DEAF1, DHX9, DIDO1, DLX1, DLX2, DLX5, DLX6, DMBX1, DMRTA1, DMRTA2, DPF1, DYNC2I1, DYRK2, E2F1, E2F3, E2F5, E2F8, EBF3, EBF4, EEF1A1, EGLN1, EGR1, EGR3, EGR4, ELF3, ELF4, ELK3, ELK4, ELOA, ELOB, EMX1, EMX2, EN1, ENO1, ENPP2, EOMES, EP300, EPAS1, EPHA5, ESRRA, ETHE1, ETS2, ETV2, ETV3, ETV3L, ETV4, ETV5, ETV6, EVX1, EZH2, FIZ1, FLNA, FOS, FOSB, FOSL2, FOXA2, FOXB1, FOXB2, FOXC1, FOXD1, FOXD2, FOXD3, FOXD4, FOXE1, FOXE3, FOXF2, FOXG1, FOXJ1, FOXJ2, FOXJ3, FOXK1, FOXK2, FOXL2, FOXN3, FOXO1, FOXO3, FOXO4, FOXO6, FOXP1, FOXP2, FOXP4, FOXQ1, FZD2, GABPB1, GATA2, GATA3, GATA4, GATA6, GATAD2A, GATAD2B, GBX1, GCFC2, GFI1, GLI1, GLI2, GLI4, GLIS2, GLIS3, GPBP1L1, GRHL1, GRHL3, GSX2, GTF2A1, GTF2E2, GTF2H1, GTF2H5, GTF2I, GTF2IRD1, GTF3A, HAND1, HBP1, HCFC1, HDAC11, HDAC5, HDAC7, HES1, HES2, HES3, HES4, HES5, HES6, HES7, HEY1, HEY2, HHEX, HIC1, HIF3A, HIVEP1, HIVEP2, HIVEP3, HLF, HLX, HMG20A, HMGA1, HMGA2, HMGB1, HMGB2, HMOX1, HMX1, HMX3, HNF1A, HNF1B, HNF4A, HNF4G, HNRNPK, HOXA1, HOXA11, HOXA13, HOXA2, HOXA4, HOXA6, HOXB4, HOXB7, HOXB9, HOXC11, HOXC12, HOXC4, HOXC9, HOXD1, HOXD13, HOXD4, HOXD8, HSF1, HSF5, HTT, ID1, ID2, ID3, IKBKB, INSM1, IRAK1, IRAK2, IRAK3, IRF1, IRF7, IRF8, IRX2, IRX3, IRX5, ISL1, ISL2, IWS1, JAZF1, JDP2, JMY, JUN, JUNB, JUND, JUP, KAT2A, KAT2B, KAT5, KAT6A, KAT6B, KAT8, KCTD15, KDM3A, KDM5A, KDM5B, KLF10, KLF11, KLF12, KLF13, KLF15, KLF16, KLF2, KLF3, KLF4, KLF5, KLF6, KLF9, KRAS, L3MBTL1, LBX1, LBX2, LCOR, LDB1, LEF1, LHX1, LHX2, LHX3, LHX4, LHX6, LHX9, LIF, LITAF, LMO4, LMX1A, LMX1B, LRP6, LRP8, LZTS1, MACROH2A1, MAD2L2, MAF, MAFA, MAFB, MAFF, MAFG, MAFK, MAMSTR, MAP2K5, MAP3K13, MAPK11, MAPK3, MAPK8, MAPK9, MAVS, MAX, MAZ, MDM2, MECOM, MED13, MED24, MEF2C, MEF2D, MEIS1, MEIS2, MEIS3, MEOX1, MEOX2, MESP1, METTL21A, MGA, MIXL1, MKKS, MLLT10, MLX, MLXIPL, MNT, MNX1, MORF4L1, MORF4L2, MRPL36, MSRB2, MSX1, MSX2, MTA1, MTA3, MXI1, MYB, MYC, MYCN, MYNN, MYT1, MZF1, NAA15, NAB1, NAB2, NACC2, NCOA1, NCOA6, NEUROG2, NF1, NFAM1, NFAT5, NFATC1, NFATC2, NFATC3, NFATC4, NFE2L3, NFIA, NFIB, NFIC, NFIL3, NFIX, NFKB1, NFKB2, NFKBID, NFKBIE, NFKBIZ, NFX1, NKX1-2, NKX2-2, NKX2-4, NKX2-5, NKX3-2, NKX6-1, NKX6-2, NKX6-3, NOCT, NOTCH1, NPAS1, NPAS2, NPAS4, NR1H2, NR2C1, NR2C2, NR2E1, NR2F1, NR2F2, NR2F6, NR3C1, NR3C2, NR4A1, NR4A2, NR4A3, NR5A2, NR6A1, NRF1, NTRK1, ONECUT1, ONECUT2, ONECUT3, ORAI1, ORC6, OSR1, OTP, OTX1, OVOL2, PARD6A, PAX2, PAX5, PAX6, PAX8, PBX3, PBXIP1, PDGFC, PDLIM1, PDX1, PER2, PHC2, PHF1, PHF20, PIAS1, PIM1, PITX2, PKNOX1, PKNOX2, PLAGL1, PLAGL2, PLPP3, PMF1, POGZ, POLR1G, POLR2C, POLR2H, POU3F2, POU4F1, POU5F1B, POU6F1, PPARA, PPARG, PPARGC1B, PPP1R13L, PRCC, PRDM1, PRDM16, PRKAA1, PRKCA, PRKCD, PRKCE, PRKCH, PRKCZ, PRKD1, PRKD2, PRMT2, PRNP, PROX1, PRRX1, PRRX2, PSMA7, PTCH1, PTEN, PTGIS, PTHLH, PTTG1, PTTG1IP, PUF60, PURA, PUS1, RAD23B, RARG, RBCK1, RBFOX2, RBL1, RBPJ, RCOR1, RCOR2, REL, RELA, RELB, RERE, REST, RFX1, RFX3, RFX4, RFX8, RFXANK, RGCC, RIOX2, RIPK1, RIPK2, RIPK4, RNF10, RNF19A, RNF4, RPS3, RPS6KA1, RPTOR, RREB1, RXRA, SALL1, SALL4, SATB2, SCAND3, SCAP, SCARF1, SCMH1, SEBOX, SETD6, SF1, SFRP5, SHH, SHOX2, SIAH1, SIK1, SIM1, SIN3A, SIRT1, SIRT2, SIRT6, SIX1, SIX2, SIX3, SIX4, SIX5, SKI, SKOR1, SLC2A4RG, SLC30A9, SMAD1, SMAD3, SMAD5, SMAD6, SMAD7, SMARCB1, SMARCD3, SMO, SNAI1, SNAI3, SNAPC2, SOST, SOX11, SOX12, SOX13, SOX2, SOX4, SOX9, SP100, SP3, SP5, SP8, SP9, SPEN, SPHK1, SRCAP, SREBF1, SRF, STAT3, STK4, SUB1, SUPT4H1, TAB2, TACC1, TACC3, TADA2A, TADA2B, TAF10, TAF12, TAF4, TAF5L, TAF6L, TAL1, TARDBP, TAX1BP1, TBK1, TBL1X, TBPL1, TBR1, TBX1, TBX18, TBX2, TBX3, TBX4, TCEA2, TCF12, TCF20, TCF21, TCF25, TCF3, TCF4, TCF7, TCF7L1, TCF7L2, TCFL5, TEAD1, TEAD3, TEAD4, TEF, TFAP2A, TFAP2B, TFAP4, TFEB, TGFB1, TGIF1, TGIF2, THBS1, THRB, TICAM1, TLE1, TLE4, TNFAIP3, TNIP2, TONSL, TRAF2, TRAF3, TRAF5, TRERF1, TRIB1, TRIB2, TRIM14, TRIM25, TRIM26, TRIM27, TRIM29, TRIM31, TRIM34, TRIM62, TRIM8, TSC22D2, TSC22D3, TSC22D4, TSHZ1, TSHZ3, TTC8, TUT4, TXN, UBC, UBE2I, UBE2V1, UBP1, UBR5, UBTF, UNCX, URI1, USF2, VAX1, VAX2, VDR, VEGFA, VEZF1, VHL, VSX2, WNT1, WNT16, WNT5A, WWOX, XBP1, XPO1, YAF2, YAP1, YBX1, YWHAZ, YY1, ZBTB17, ZBTB20, ZBTB25, ZBTB33, ZBTB35, ZBTB48, ZC3H12A, ZEB1, ZEB2, ZFAT, ZFHX3, ZFHX4, ZFP36L1, ZFP36L2, ZFP37, ZFP90, ZFPM1, ZHX1, ZHX2, ZIC2, ZIC5, ZKSCAN1, ZKSCAN2, ZKSCAN5, ZMYM2, ZMYND8, ZNF12, ZNF217, ZNF274, ZNF280B, ZNF280D, ZNF281, ZNF287, ZNF302, ZNF311, ZNF367, ZNF398, ZNF423, ZNF444, ZNF467, ZNF496, ZNF500, ZNF605, ZNF623, ZNF628, ZNF629, ZNF639, ZNF668, ZNF750, ZSCAN30, ZXDC

Column: 12864_2016_3077_MOESM2_ESM.xlsx-Sheet_S5-Unnamed_94
Genes (717): ABT1, ADD1, ADNP, ADNP2, AEBP1, AGT, AHR, AKT1, ALX1, ALX4, AMH, ANKRD30B, APEX1, ARHGAP35, ARHGEF2, ARID3A, ARID3B, ARID5A, ARID5B, ARNT, ARRB1, ASCL1, ASH1L, ASPSCR1, ATF1, ATF3, ATF4, ATOH1, ATOH8, BACH1, BACH2, BARHL1, BARHL2, BARX1, BAZ1B, BAZ2A, BBX, BCL11B, BCL3, BCL6, BCOR, BHLHE22, BHLHE40, BHLHE41, BMP7, BMPR1A, BPTF, BRD3, BRF1, BRF2, BTAF1, BTF3L4, CAMK1D, CASZ1, CBFA2T3, CBFB, CBL, CC2D1B, CCND1, CCND2, CCND3, CD19, CD34, CDCA4, CDCA7, CDCA7L, CDH1, CDK5, CDK9, CDX2, CEBPA, CEBPB, CEBPD, CEBPG, CERS2, CERS4, CERS6, CHD4, CMIP, CNOT8, COMMD6, CREB1, CREB3, CREB3L1, CREB3L4, CREB5, CREBBP, CREBZF, CREM, CRTC1, CRTC3, CSNK2A2, CSRNP1, CTBP1, CTDP1, CTNNB1, CTNNBIP1, CTNND1, CUX1, CUX2, DAB2IP, DACH1, DACT2, DAP, DBP, DDX3X, DEAF1, DEDD2, DGKQ, DIDO1, DLX1, DLX2, DLX5, DMBX1, DMRT2, DMRT3, DMRTA2, DPF1, DYNC2I1, DYRK2, E2F1, E2F3, E2F5, E2F8, EBF3, EBF4, EDEM2, EEF1A1, EGR1, EGR3, EGR4, ELF2, ELF3, ELF4, ELK4, ELOA, ELOB, EMX1, EMX2, EN1, EN2, ENC1, ENDOG, ENO1, EOMES, EPAS1, EPHA5, ERC1, ETHE1, ETS2, ETV2, ETV3, ETV4, ETV6, EVX1, EVX2, EZH2, FLNA, FOS, FOSB, FOSL2, FOXA2, FOXB2, FOXC1, FOXC2, FOXD1, FOXD3, FOXD4, FOXE1, FOXF1, FOXF2, FOXG1, FOXH1, FOXJ1, FOXJ2, FOXJ3, FOXK2, FOXL2, FOXM1, FOXN4, FOXO1, FOXO3, FOXO4, FOXO6, FOXP1, FOXP2, FOXP4, FOXQ1, GABPB1, GATA2, GATA3, GATA4, GATA6, GATAD2A, GATAD2B, GFI1, GFI1B, GLI1, GLI2, GLI3, GLI4, GLIS2, GLIS3, GPBP1, GRHL1, GSC, GSK3B, GSX2, GTF2A1, GTF2E2, GTF2H5, GTF2I, GTF2IRD1, HAND1, HCFC1, HDAC11, HDAC7, HES1, HES3, HES4, HES5, HES6, HES7, HEY1, HEY2, HHEX, HIC1, HIF3A, HIVEP1, HIVEP2, HLX, HMBOX1, HMGA1, HMGA2, HMGB1, HMGB2, HMOX1, HMX1, HMX2, HNF1B, HNF4A, HNF4G, HNRNPD, HNRNPK, HOXA1, HOXA11, HOXA13, HOXA2, HOXA6, HOXB7, HOXC11, HOXC12, HOXC4, HOXC9, HOXD1, HOXD10, HOXD3, HOXD4, HSF1, HTT, ICAM1, ID1, ID2, ID3, IKBKB, IKZF4, INSM1, IRAK1, IRAK2, IRAK3, IRF1, IRF5, IRF7, IRF9, IRX1, IRX3, IRX4, IRX5, ISL1, ISL2, IWS1, JMY, JUN, JUNB, JUND, KAT2A, KAT2B, KAT5, KAT6A, KAT6B, KCTD15, KDM5B, KIF7, KLF1, KLF10, KLF12, KLF13, KLF14, KLF15, KLF16, KLF2, KLF4, KLF6, KLF9, KRAS, L3MBTL1, LBX1, LBX2, LCOR, LDB1, LEF1, LHX1, LHX2, LHX3, LHX4, LHX6, LHX9, LIF, LMO4, LMX1B, LRP8, LZTR1, LZTS1, MAD2L2, MAF, MAFB, MAFF, MAFK, MALT1, MAMSTR, MAP2K5, MAPK11, MAPK8, MAPK9, MAZ, MDM2, MECOM, MED13, MED24, MEF2A, MEF2C, MEF2D, MEIS1, MEIS2, MEIS3, METTL21A, MGA, MIXL1, MKX, MLLT10, MLX, MLXIPL, MNT, MNX1, MORF4L1, MRPL36, MSRB2, MSX1, MSX2, MTA1, MTA3, MXI1, MYB, MYBL2, MYC, MYCN, MYD88, MYOD1, MYT1, MZF1, NAB1, NAB2, NACC2, NCOA1, NCOA6, NEUROD1, NEUROG2, NFAT5, NFATC1, NFATC2, NFATC3, NFE2L2, NFE2L3, NFIA, NFIB, NFIC, NFIL3, NFIX, NFKB1, NFKB2, NFKBIA, NFKBID, NFKBIZ, NFX1, NFYB, NHLH2, NKX1-1, NKX2-1, NKX2-2, NKX2-3, NKX2-5, NKX2-8, NKX3-2, NKX6-1, NKX6-3, NOBOX, NOCT, NOTCH1, NPAS1, NPAS2, NR1H2, NR2C1, NR2E1, NR2F1, NR2F2, NR2F6, NR4A2, NR4A3, NR5A1, NR5A2, NR6A1, NRF1, NTHL1, ONECUT1, ONECUT2, ONECUT3, OPTN, ORAI1, ORAI3, OSR1, OTP, OTULIN, OTX1, OVOL1, OVOL2, PATZ1, PAX2, PAX5, PAX7, PAX8, PBX3, PBXIP1, PCGF2, PDGFC, PDLIM1, PDX1, PELP1, PER1, PER2, PFDN4, PHC2, PHF1, PHF20, PHOX2A, PHOX2B, PIAS4, PIM1, PITX2, PKNOX1, PLK3, PLPP3, PMF1, POGZ, POLR1G, POLR2D, POLR2H, POU3F2, POU3F3, POU4F1, POU6F1, PPARA, PPARG, PPARGC1B, PRCC, PRDM1, PRDM14, PRDM16, PRKAA1, PRKCA, PRKCD, PRKCE, PRKCH, PRKD1, PRKD2, PRMT2, PRNP, PROX1, PRRX1, PSMA7, PTCH1, PTEN, PTF1A, PTGIS, PTHLH, PTTG1IP, PUF60, PURA, PUS1, RAF1, RARG, RB1, RBCK1, RBFOX2, RBPJ, RCOR1, RCOR2, REL, RELB, RELN, RERE, REST, REXO4, RFX1, RFX3, RFX4, RIPK1, RIPK4, RNF4, RORA, RORB, ROS1, RPS3, RPS6KA1, RREB1, RUNX3, RXRA, SALL1, SALL3, SALL4, SATB2, SCAND3, SCARF1, SCMH1, SCRT1, SEBOX, SETD6, SHH, SIAH1, SIGIRR, SIK1, SIM1, SIM2, SIN3A, SIRT2, SIX1, SIX2, SIX3, SIX4, SIX5, SKI, SKOR1, SLC2A4RG, SMAD3, SMAD6, SMAD7, SMARCA4, SMARCD3, SNAI1, SNAI3, SNAPC1, SOST, SOX1, SOX10, SOX12, SOX13, SOX21, SOX4, SOX8, SOX9, SP1, SP100, SP3, SP8, SPEN, SPHK1, SREBF1, SREBF2, SRF, STAT3, STK4, SUB1, SUPT3H, TAB2, TACC1, TACC3, TADA2B, TAF4, TAF5L, TAF6L, TAL1, TBK1, TBPL1, TBR1, TBX1, TBX18, TBX2, TBX3, TBX4, TBX6, TCEA2, TCF15, TCF20, TCF21, TCF25, TCF3, TCF7, TCF7L1, TCF7L2, TCFL5, TEAD1, TEAD2, TEAD3, TEAD4, TEF, TFAP2A, TFAP2C, TFAP4, TFEB, TGFB1, TGIF1, THBS1, THRB, TLE1, TLX1, TNFAIP3, TNIP2, TONSL, TRADD, TRAF1, TRAF2, TRAF3, TRERF1, TRIB1, TRIM14, TRIM25, TRIM26, TRIM27, TRIM62, TRIM8, TSC22D2, TSC22D3, TSHZ3, TULP4, TWIST1, TWIST2, UBC, UBE2I, UBP1, UBR5, UBTF, UNCX, URI1, USF2, USP7, VAX1, VAX2, VDR, VEGFA, VEZF1, VHL, VSX2, WDR11, WFS1, WNT1, WNT3A, WT1, WWOX, WWTR1, XBP1, YEATS4, YWHAZ, YY1, ZBTB16, ZBTB17, ZBTB35, ZC3H12A, ZEB1, ZEB2, ZFHX3, ZFHX4, ZFP36L1, ZFP36L2, ZFP37, ZFP90, ZFPM1, ZHX2, ZHX3, ZIC2, ZIC5, ZKSCAN1, ZMYM2, ZMYND8, ZNF148, ZNF205, ZNF217, ZNF274, ZNF292, ZNF302, ZNF367, ZNF398, ZNF423, ZNF438, ZNF445, ZNF446, ZNF467, ZNF496, ZNF565, ZNF623, ZNF629, ZNF639, ZNF655, ZNF668, ZNF750, ZNF83, ZSCAN22, ZSCAN5C, ZXDC

Column: 12864_2016_3077_MOESM2_ESM.xlsx-Sheet_S5-Unnamed_95
Genes (757): ABRA, ABT1, ADAM8, ADNP, ADNP2, AEBP1, AFF4, AHR, AHRR, AKT1, ALX1, AMH, ANXA3, APBB1, APBB2, ARHGAP35, ARHGEF2, ARID3A, ARID4A, ARID5A, ARID5B, ARRB1, ARRB2, ASCC1, ASCL2, ASH1L, ASPSCR1, ATF1, ATF3, ATF4, ATF7IP, ATG7, BACH1, BACH2, BARHL1, BARHL2, BARX1, BARX2, BAZ2A, BBS10, BBX, BCL10, BCL11B, BCL3, BCL6, BCLAF1, BCOR, BHLHE40, BHLHE41, BIRC2, BMAL1, BMAL2, BMPR1A, BNC1, BNC2, BPTF, BRD3, BRD8, BRF2, BTG2, CAMTA2, CASZ1, CAVIN1, CC2D1B, CCDC59, CCND1, CCND2, CCND3, CD19, CD34, CDCA4, CDCA7L, CDK1, CDK5, CDK9, CDKN2A, CDX2, CDYL, CEBPB, CEBPD, CEBPG, CERS2, CERS4, CERS5, CERS6, CFAP20, CFLAR, CHD4, CITED2, CLU, CMIP, CNOT7, CNOT8, CREB3, CREB3L1, CREB3L2, CREB5, CREBBP, CREBRF, CREM, CRTC1, CRTC3, CRY1, CSNK2A1, CSNK2A2, CSRNP1, CTBP1, CTCF, CTDP1, CTNNB1, CTNNBIP1, CUX1, CYTL1, DAB2IP, DACH1, DAP, DBP, DBX1, DDX3X, DEAF1, DGKQ, DIDO1, DLX2, DMRT1, DMRT2, DMRT3, DMRTA1, DMRTA2, DMTF1, DOT1L, DPF1, DUXA, DYRK2, E2F1, E2F3, E2F5, EBF2, EBF3, EBF4, EEF1A1, EGLN1, EGR1, EGR3, ELF1, ELF2, ELK3, ELK4, EMX1, EMX2, EN1, EN2, ENC1, ENO1, EOMES, EP300, EPAS1, ERCC4, ERG, ESRRA, ETHE1, ETS1, ETS2, ETV1, ETV2, ETV3, ETV4, ETV6, EVX2, EZH2, FBXW7, FLNA, FOS, FOSB, FOSL2, FOXB1, FOXB2, FOXC1, FOXC2, FOXD1, FOXD2, FOXD3, FOXF1, FOXF2, FOXI1, FOXJ1, FOXJ2, FOXJ3, FOXK1, FOXK2, FOXL1, FOXL2, FOXN2, FOXN3, FOXO1, FOXO3, FOXO6, FOXP1, FOXP2, FOXP4, FOXQ1, FOXS1, FUBP1, FZD4, GABPB1, GAS6, GATA2, GATA3, GATA4, GATA6, GATAD2A, GATAD2B, GBX1, GBX2, GFI1, GLI1, GLI3, GLI4, GLIS2, GLIS3, GPBP1, GPBP1L1, GREM1, GSK3B, GSX2, GTF2A1, GTF2H1, GTF2H5, GTF2IRD1, GTF3A, GTF3C1, HAND1, HAND2, HBP1, HCFC1, HDAC7, HDAC9, HES1, HES2, HES3, HES4, HES6, HES7, HEY1, HEY2, HHEX, HIC1, HIF1A, HIF3A, HIVEP1, HIVEP2, HIVEP3, HMG20A, HMGA1, HMGA2, HMGB1, HMGN3, HMX1, HNF1B, HNRNPK, HOXA11, HOXA2, HOXA3, HOXA4, HOXB2, HOXB4, HOXB7, HOXC13, HOXD1, HOXD3, HOXD4, HRAS, HSF1, HTATSF1, HTT, ICAM1, ID1, ID2, ID3, IKBKB, IL33, IL6, INSM1, IRAK3, IRF1, IRF2, IRF7, IRX3, IRX4, IRX5, ISL2, IWS1, JAZF1, JMY, JUN, JUNB, JUND, JUP, KAT2B, KAT5, KAT6A, KAT6B, KAT8, KCTD1, KCTD15, KDM3A, KIRREL1, KLF10, KLF11, KLF12, KLF13, KLF15, KLF16, KLF2, KLF4, KLF6, KLF7, KLF9, KRAS, LBX1, LBX2, LCOR, LDB1, LDB2, LEF1, LHX1, LHX2, LHX3, LHX4, LHX5, LHX6, LHX8, LHX9, LIF, LITAF, LMO4, LMX1B, LRP8, MACROH2A1, MAF, MAFA, MAFB, MAFF, MAFG, MAFK, MALT1, MAMSTR, MAP3K7, MAPK11, MAPK3, MAPK8, MAZ, MDFI, MECOM, MED13, MED24, MEF2C, MEF2D, MEIS1, MEIS2, MEOX2, MET, METTL21A, MGA, MID1, MIS18BP1, MKKS, MKX, MLX, MMP14, MNT, MNX1, MORF4L2, MRPL36, MRTFA, MSL3, MSRB2, MSX1, MSX2, MTA1, MTA2, MTDH, MTF2, MXI1, MYB, MYBBP1A, MYBL2, MYC, MYCN, MYNN, MYOD1, NAB2, NACC2, NANOGP8, NCOA1, NCOA6, NEUROD1, NEUROG2, NFAT5, NFATC1, NFATC2, NFATC3, NFATC4, NFE2L1, NFE2L3, NFIA, NFIB, NFIC, NFIL3, NFIX, NFKB1, NFKB2, NFKBIA, NFKBID, NFKBIE, NFKBIZ, NFX1, NKX1-1, NKX2-1, NKX2-2, NKX2-3, NKX2-4, NKX2-5, NKX2-6, NKX3-2, NKX6-1, NKX6-2, NLK, NOCT, NOD1, NOTCH1, NPAS1, NPAS2, NR1D1, NR1H2, NR2C2, NR2E1, NR2F1, NR2F2, NR2F6, NR3C1, NR3C2, NR4A1, NR4A2, NR4A3, NR5A1, NR5A2, NR6A1, NRF1, NTRK1, OCA2, OLIG2, OLIG3, ONECUT1, ONECUT2, ONECUT3, ORAI1, ORC6, OSR1, OTP, OTULIN, OTX1, OTX2, OVOL1, OVOL2, PARP10, PATZ1, PAX2, PAX3, PAX5, PAX6, PBX1, PBX3, PDGFC, PDLIM1, PDX1, PEG3, PELI1, PER1, PFDN4, PHC2, PHF1, PHF20, PHOX2A, PIAS1, PIM1, PKD2, PKNOX1, PKNOX2, PLAG1, PLPP3, PMF1, POGZ, POLR1G, POU3F1, POU3F2, POU3F3, POU4F1, POU5F1B, POU6F1, PPARA, PPARGC1B, PPP1R13L, PRCC, PRDM1, PRDM5, PRKAA1, PRKCA, PRKCD, PRKCE, PRKCH, PRKD2, PRMT2, PRNP, PROX1, PSIP1, PSMA6, PSMA7, PTCH1, PTHLH, PTTG1IP, PUF60, PURA, PURB, RARA, RARG, RB1CC1, RBBP8, RBFOX2, RBPJ, RCAN1, RCOR1, RCOR2, REL, RELA, RELB, RELT, RERE, REST, RFX1, RFX3, RFX8, RGCC, RIPK1, RIPK2, RIPK4, RNF4, RORA, RPS6KA4, RPTOR, RREB1, RUNX1T1, RUNX3, RXRA, SALL1, SALL3, SALL4, SATB2, SCARF1, SCMH1, SCML1, SCRT1, SETD6, SHH, SIAH1, SIGIRR, SIK1, SIM1, SIM2, SIN3A, SIRT1, SIRT2, SIRT6, SIX1, SIX2, SIX3, SIX4, SIX5, SKI, SKOR1, SLC2A4RG, SMAD1, SMAD2, SMAD3, SMAD6, SMAD7, SMAD9, SNAI1, SNAPC2, SOX1, SOX12, SOX13, SOX17, SOX2, SOX21, SOX4, SOX8, SOX9, SP1, SP100, SP2, SP3, SP7, SP8, SPEN, SPHK1, SRCAP, SREBF1, SRF, STAT1, STAT5B, STK4, STON1, SUB1, SUPT3H, TACC1, TADA2A, TADA2B, TAF1C, TAF4, TAF6L, TAL1, TARDBP, TBK1, TBPL2, TBX1, TBX18, TBX2, TBX20, TCF20, TCF25, TCF3, TCF4, TCF7L1, TCF7L2, TCFL5, TEAD1, TEAD3, TEAD4, TEF, TFAP2B, TFAP2C, TFAP2E, TFAP4, TFCP2L1, TFDP1, TFEB, TGIF1, THBS1, THRB, TLE1, TLE4, TLR4, TLX3, TNFAIP3, TNFRSF10A, TNFRSF11A, TNFRSF4, TNFSF18, TONSL, TP73, TRADD, TRAF1, TRAF3, TRERF1, TRIB1, TRIB2, TRIM22, TRIM25, TRIM27, TRIM28, TRIM32, TRIM52, TRIM62, TRIM8, TSC22D1, TSC22D2, TSC22D3, TSC22D4, TSHZ1, TSHZ3, TUT4, TWIST1, TWIST2, TXN, UBB, UBC, UBE2I, UBE2V1, UBP1, UBR5, UBTF, UNCX, URI1, USF2, UTF1, VAV1, VAX1, VDR, VEGFA, VEZF1, VSX2, WFS1, WNT1, XBP1, XPO1, YAP1, YBX1, YEATS4, YWHAZ, YY1, ZBTB1, ZBTB16, ZBTB17, ZBTB20, ZBTB35, ZBTB38, ZBTB48, ZC3H12A, ZEB1, ZEB2, ZFAT, ZFHX3, ZFP36L1, ZFP36L2, ZFP37, ZFPM1, ZFPM2, ZHX2, ZIC1, ZIC2, ZIC5, ZKSCAN5, ZMYND8, ZNF140, ZNF146, ZNF217, ZNF250, ZNF263, ZNF274, ZNF280D, ZNF302, ZNF367, ZNF398, ZNF423, ZNF436, ZNF438, ZNF496, ZNF518B, ZNF521, ZNF623, ZNF668, ZNF770, ZNF789, ZNF83, ZNF836, ZSCAN22, ZXDC

Column: 12864_2016_3077_MOESM2_ESM.xlsx-Sheet_S5-Unnamed_96
Genes (393): ABRA, ADAM8, AFF4, ANKRD42, APBB2, ARHGEF2, ARID3A, ARID5A, ARID5B, ARRB1, ASH1L, ATF1, BACH1, BATF3, BAZ2A, BCL10, BCL3, BCL6, BCLAF1, BCOR, BHLHE40, BHLHE41, BIRC2, BMPR1A, BNC2, BRD3, BRF2, BTG2, CAMK1D, CCND1, CCND3, CD36, CDK5, CDKN2A, CDYL, CEBPB, CEBPD, CFLAR, CHD4, CITED2, CMKLR1, CNOT7, CREB3, CREB3L1, CREB3L2, CREB3L4, CREB5, CREBRF, CREM, CRTC1, CRY1, CSRNP1, CTCF, CTDP1, CUX1, DACT1, DBP, DBX1, DDX3X, DHX9, DLX2, DMRT1, DOT1L, DPRX, DYRK2, E2F3, EDA2R, EEF1A1, EGLN1, EGR1, ELF1, ELF2, ELF4, ELK3, EMX2, ENO1, ENPP2, EP300, EPAS1, ESRRA, ETS1, ETS2, ETV6, FERD3L, FHL2, FLNA, FOS, FOSB, FOSL1, FOSL2, FOXF1, FOXJ2, FOXK2, FOXL1, FOXN2, FOXO3, FOXP1, FOXP2, FOXP4, FZD2, FZD4, GABPB1, GAS6, GAS7, GATA2, GATA4, GATA6, GATAD2A, GLI2, GLI3, GLIS2, GLIS3, GPBP1L1, GREM1, GSK3B, GTF2A1, GTF2H1, GTF2IRD1, GTF3C1, HAND2, HCFC1, HDAC5, HDAC7, HDAC9, HES1, HES4, HEY1, HIC1, HIF1A, HIPK2, HIVEP1, HIVEP2, HIVEP3, HMG20A, HMGA2, HMGB1, HNRNPD, HNRNPK, HOXA1, HOXA11, HOXA5, HOXA9, HOXB1, HOXB2, HOXB4, HOXC4, HOXC9, HOXD9, HTT, ID1, ID2, ID3, IKBKB, IL6, IRF1, IRF8, IVNS1ABP, IWS1, JAZF1, JUN, JUNB, JUND, JUP, KAT5, KLF10, KLF11, KLF14, KLF16, KLF4, KLF5, KLF6, KLF7, KLF9, LCOR, LDB1, LMO4, MACROH2A1, MAF, MAFB, MAFF, MAFG, MAFK, MALT1, MAX, MAZ, MED27, MEF2A, MEF2D, MEIS1, MEIS2, MESP2, MET, METTL21A, MGA, MIS18BP1, MITF, MLLT10, MMP14, MNT, MSX2, MTDH, MYC, MYNN, MYOCD, NAB1, NAB2, NCOR1, NFAT5, NFATC1, NFATC2, NFATC4, NFE2L1, NFE2L3, NFIA, NFIL3, NFIX, NFKB1, NFKB2, NFKBIA, NLRC5, NOCT, NOD1, NR1D1, NR2C1, NR2F1, NR2F2, NR4A2, NR4A3, NR6A1, NTRK1, ORAI1, ORC6, OSR1, OTULIN, PARP1, PATZ1, PAX6, PBX4, PDLIM1, PER1, PER2, PHC2, PHF1, PHF20, PIAS4, PIDD1, PITX2, PKD1, PPARD, PPARG, PPARGC1B, PPP1R13L, PRCC, PRDM1, PRDM2, PRKAA1, PRKCA, PRKCQ, PRMT2, PRNP, PRRX1, PSMA6, PSMA7, PTCH1, PTEN, RAB23, RAF1, RARA, RASSF1, RBL2, RBPJ, RCAN1, REL, RELB, RERE, RFX8, RGCC, RIPK1, RNF10, RPTOR, RXRA, RXRB, SALL1, SCML1, SF1, SHOX2, SIAH1, SIK1, SIRT2, SIX5, SKI, SKOR1, SMAD3, SMAD7, SNAI2, SNAPC1, SOX12, SOX9, SP3, SPEN, SREBF1, SRF, STAT1, STAT3, STAT6, STK4, SUB1, SUPT3H, TAF12, TAF6L, TAX1BP1, TBX2, TBX3, TCF25, TCF4, TCF7L2, TCFL5, TEAD1, TEAD3, TEF, TFAP2C, TFB1M, TFE3, TGFB1, TGFBR3, TGIF1, TGIF2, THBS1, TICAM1, TLE1, TNFSF18, TNFSF4, TRADD, TRERF1, TRIB1, TRIB2, TRIM22, TRIM25, TRIM32, TRIM62, TRIM8, TSC22D2, TSC22D3, TSHZ1, TSHZ3, TULP4, TUT4, TWIST1, TWIST2, UBC, UBE2V1, UBTF, VEGFA, WNT2, WNT5A, WT1, WWTR1, XPC, XPO1, YAF2, YAP1, YWHAZ, YY1, ZBTB16, ZBTB17, ZBTB25, ZBTB35, ZBTB38, ZC3H12A, ZEB2, ZFHX3, ZFP36L1, ZFP36L2, ZFPM1, ZHX2, ZKSCAN5, ZMYND8, ZNF217, ZNF225, ZNF274, ZNF281, ZNF292, ZNF311, ZNF367, ZNF438, ZNF449, ZNF496, ZNF521, ZNF628, ZNF665, ZNF668, ZNF789, ZNF83

Column: 12864_2016_3077_MOESM2_ESM.xlsx-Sheet_S5-Unnamed_97
Genes (739): ABT1, ADAM8, ADD1, ADNP, ADNP2, AEBP1, AHRR, ALX3, ALX4, AMH, ARHGEF2, ARID3A, ARID3B, ARID5A, ARNT2, ARRB1, ARX, ASCL2, ASPSCR1, ATF1, ATF3, ATF4, ATF6, ATOH8, BACH2, BARHL1, BARHL2, BARX1, BARX2, BAZ1B, BAZ2A, BCL11B, BCL3, BCL6, BCOR, BHLHE22, BHLHE40, BMP7, BMPR1A, BNC1, BNC2, BRD3, BRF1, BRF2, BTAF1, BTF3L4, BTG2, BUD31, CACTIN, CAMK1D, CAMK1G, CAMK2A, CARD11, CARD14, CASZ1, CAVIN1, CBFA2T3, CC2D1B, CCND1, CCND2, CCND3, CDCA4, CDCA7, CDK5, CDK9, CDX1, CDX2, CDYL, CEBPA, CEBPB, CEBPD, CEBPE, CEBPG, CERS2, CERS4, CHD4, CMIP, CMKLR1, CNOT7, CNOT8, COMMD7, CREB3, CREB3L1, CREB3L3, CREB3L4, CREBBP, CREBRF, CREM, CRTC1, CSF3, CSNK2A1, CSRNP1, CTBP1, CTDP1, CTNNB1, CTNNBIP1, CUX1, CUX2, CYLD, DAB2IP, DACT2, DBP, DBX1, DEAF1, DGKQ, DIDO1, DLX2, DLX3, DLX4, DLX5, DLX6, DMBX1, DMRT1, DMRT2, DMRT3, DMRTA2, DMRTB1, DMTF1, DOT1L, DPF1, DRGX, DYNC2I1, DYRK2, E2F1, E2F3, E2F5, EBF2, EBF3, EBF4, EGR1, EGR3, ELF2, ELF3, ELF4, ELK3, ELK4, ELOB, EMX1, EMX2, EN1, EN2, ENO1, EOMES, EP300, EPAS1, ESRRA, ESRRB, ETS1, ETS2, ETV2, EVX1, EVX2, EZH2, FBXW7, FEV, FLNA, FOS, FOSB, FOSL2, FOXA2, FOXA3, FOXB1, FOXB2, FOXC1, FOXC2, FOXD1, FOXD2, FOXD3, FOXE1, FOXF1, FOXF2, FOXG1, FOXI1, FOXI2, FOXJ1, FOXK1, FOXK2, FOXL1, FOXL2, FOXN1, FOXO1, FOXO3, FOXO6, FOXP1, FOXP2, FOXP4, FOXQ1, FZD1, FZD2, GABPB1, GAS6, GAS7, GATA2, GATA3, GATA4, GATA5, GATA6, GATAD2A, GBX1, GFI1, GLI1, GLI2, GLI3, GLI4, GLIS2, GPBP1L1, GPX3, GRHL2, GRHL3, GSC2, GSX1, GSX2, GTF2A1, GTF2H1, GTF2H5, GTF2I, GTF2IRD1, GTF3A, GTF3C5, HAND1, HAND2, HCFC1, HDAC11, HDAC4, HDAC7, HELT, HES1, HES2, HES3, HES4, HES6, HES7, HEY1, HIC1, HIF3A, HIVEP1, HIVEP2, HLX, HMBOX1, HMG20A, HMGA1, HMOX1, HMX1, HMX2, HNF1B, HNRNPD, HOXA1, HOXA11, HOXA2, HOXA3, HOXB1, HOXB13, HOXB4, HOXB5, HOXB7, HOXB9, HOXC11, HOXC12, HOXC9, HOXD1, HOXD10, HOXD4, HOXD8, HR, HRAS, HTT, ID1, ID2, ID3, IKBKB, IL10, INSM1, IRF1, IRF2, IRF4, IRF5, IRF7, IRF8, IRF9, IRX1, IRX2, IRX3, IRX4, IRX5, ISL1, ISL2, ISX, IWS1, JAZF1, JDP2, JUN, JUNB, JUND, JUP, KAT2A, KAT5, KAT6A, KAT6B, KAT8, KCTD1, KCTD15, KDM4A, KDM5B, KIF7, KIRREL1, KLF10, KLF11, KLF12, KLF13, KLF14, KLF15, KLF16, KLF2, KLF4, KLF6, KLF9, L3MBTL1, L3MBTL4, LBX1, LBX2, LCOR, LDB1, LEF1, LHX1, LHX2, LHX3, LHX4, LHX5, LHX9, LIF, LITAF, LMO4, LMX1A, LMX1B, LRP8, LZTS1, MAD2L2, MAF, MAFA, MAFB, MAFF, MAFG, MAFK, MAMSTR, MAPK1, MAPK11, MAPK8, MAZ, MDFI, MDM2, MECOM, MECP2, MED13, MED14, MED24, MEF2A, MEF2D, MEIS1, MEIS2, MEIS3, MEOX1, MESP1, METTL21A, MGA, MIXL1, MKX, MLLT10, MLXIPL, MMP14, MNT, MNX1, MORF4L2, MRPL36, MRTFA, MSX1, MSX2, MTA1, MTA3, MXI1, MYB, MYBBP1A, MYC, MYCN, MYOCD, MYOD1, MYT1, MYT1L, NAB2, NACA, NACC2, NCOA1, NCOA6, NEUROD1, NEUROD2, NEUROG1, NEUROG2, NEUROG3, NF1, NFAM1, NFAT5, NFATC1, NFATC3, NFATC4, NFE2L3, NFIA, NFIB, NFIC, NFIL3, NFIX, NFKB2, NFKBIA, NFKBID, NFX1, NKX1-1, NKX1-2, NKX2-2, NKX2-5, NKX2-8, NKX3-2, NKX6-2, NKX6-3, NLRC5, NOBOX, NOD2, NODAL, NOTCH1, NPAS1, NPAS2, NR1D1, NR1H2, NR1I2, NR2C1, NR2C2, NR2E1, NR2F1, NR2F6, NR3C1, NR3C2, NR4A1, NR4A2, NR4A3, NR5A1, NR5A2, NR6A1, NRF1, NTHL1, OCA2, OLIG1, OLIG2, ONECUT1, ONECUT2, ONECUT3, OPTN, ORAI1, OSR1, OTX1, OTX2, OVOL1, OVOL2, PARD6A, PARP10, PATZ1, PAX2, PAX3, PAX5, PAX7, PBX3, PCBD1, PDLIM1, PDX1, PEG3, PER2, PHB1, PHC2, PHF20, PHOX2A, PHOX2B, PIAS1, PIM1, PITX1, PITX2, PKNOX1, PKNOX2, PLA2G1B, POGZ, POLR1G, POLR2A, POLR2D, POLR2E, POU2F2, POU2F3, POU3F1, POU3F2, POU3F3, POU4F1, POU6F1, PPARA, PPARGC1B, PRCC, PRDM14, PRDM16, PRKCB, PRKCD, PRKCH, PRKCZ, PRKD2, PRMT2, PRNP, PROX1, PRRX1, PRRX2, PTCH1, PTF1A, PTTG1IP, PURB, PUS1, RARA, RARG, RAX, RAX2, RBPJ, RBPJL, RCAN1, RCOR1, RCOR2, REL, RELB, RERE, REST, RFX1, RFX3, RFX4, RIPK1, RIPK4, RNF10, RNF19A, RNF4, RORC, RPS6KA4, RPTOR, RREB1, RUNX3, RXRA, SALL1, SALL3, SALL4, SATB2, SCARF1, SCGB3A1, SCMH1, SCRT1, SCRT2, SEBOX, SETD6, SHH, SIAH1, SIK1, SIM1, SIM2, SIN3A, SIVA1, SIX2, SIX3, SIX4, SKI, SKOR1, SLC2A4RG, SMAD2, SMAD3, SMAD6, SMAD7, SMAD9, SMARCA4, SMO, SNAI1, SNAI3, SOX1, SOX10, SOX11, SOX12, SOX13, SOX14, SOX17, SOX2, SOX21, SOX4, SOX5, SOX8, SOX9, SP5, SP6, SP7, SP8, SPDEF, SPEN, SPHK1, SPI1, SPIB, SRCAP, SREBF1, SREBF2, SRF, STAT3, TAB2, TACC3, TAF1B, TAF1C, TAF4, TAF6L, TAL1, TBPL1, TBR1, TBX1, TBX10, TBX15, TBX19, TBX2, TBX20, TBX3, TBX4, TBX5, TBXT, TCEA2, TCF20, TCF23, TCF25, TCF3, TCF7, TCF7L2, TCFL5, TEAD2, TEAD3, TEAD4, TEF, TFAP2A, TFAP2C, TFAP2E, TFAP4, TFCP2L1, TFDP1, TGFB1, TGIF2, TLE4, TLX1, TLX3, TNF, TNFRSF10A, TNFRSF4, TNIP2, TONSL, TP73, TRAF2, TRAF3, TRAF5, TRERF1, TRIB1, TRIM22, TRIM25, TRIM32, TRIM37, TRIM62, TRIM8, TRPS1, TSC22D3, TSC22D4, TSHZ1, TSHZ2, TSHZ3, TTC8, TWIST1, TWIST2, UBC, UBE2I, UBE2V1, UBP1, UBR5, UBTF, UNCX, URI1, USF2, USP7, UTF1, VAX1, VAX2, VDR, VEGFA, VENTX, VEZF1, VSX1, VSX2, WDR11, WFS1, WNT1, WNT3A, WNT5A, WT1, WWOX, WWTR1, XBP1, XPC, XRCC6, YAP1, YEATS4, YWHAZ, YY1, ZBTB35, ZBTB38, ZBTB4, ZC3H12A, ZEB2, ZFAT, ZFHX3, ZFP36L1, ZFP36L2, ZFPM1, ZHX2, ZIC1, ZIC2, ZIC3, ZIC5, ZMYND8, ZNF12, ZNF14, ZNF180, ZNF2, ZNF274, ZNF354C, ZNF367, ZNF396, ZNF398, ZNF423, ZNF467, ZNF496, ZNF518B, ZNF696, ZNF750, ZNF83, ZSCAN10, ZXDC

Column: 12864_2016_3077_MOESM2_ESM.xlsx-Sheet_S5-Unnamed_98
Genes (537): ABT1, ADNP, ADNP2, AHRR, AKT1, APBB2, APEX1, ARHGEF2, ARID3A, ARID5B, ARRB2, ASH1L, ASPSCR1, ATF1, ATF3, ATF4, ATF6, ATF7IP, ATOH1, BACH1, BACH2, BATF, BAZ2A, BCL3, BCL6, BCOR, BHLHE40, BHLHE41, BMAL1, BNC2, BRD3, CASZ1, CC2D1B, CCND1, CCND2, CCND3, CDC5L, CDCA4, CDCA7L, CDH1, CDK2, CDK5, CDK9, CDKN2A, CDYL, CEBPB, CEBPD, CERS2, CERS4, CERS5, CFLAR, CHD4, CITED2, CMKLR1, CNOT7, CNOT8, CREB1, CREB3, CREB3L2, CREB3L4, CREBRF, CREM, CRTC1, CRY1, CSRNP1, CTBP1, CTDP1, CTNNB1, CTNNBIP1, CUX1, CYLD, DAB2IP, DACT2, DBP, DBX1, DDX3X, DEAF1, DHX9, DLX1, DLX2, DMBX1, DMRTA1, DMRTA2, DUXA, DYNC2I1, DYRK2, E2F1, E2F3, E2F5, E4F1, EEF1A1, EGR1, EGR3, EHF, ELF2, ELF3, ELF4, ELK3, ELK4, EMX2, ENO1, EOMES, EP300, EPAS1, ERC1, ESR1, ESRRB, ETHE1, ETS1, ETS2, ETV4, ETV6, EZH2, FHL2, FOS, FOSB, FOSL1, FOSL2, FOXC1, FOXD2, FOXE1, FOXJ1, FOXJ3, FOXK2, FOXN2, FOXN4, FOXO1, FOXO3, FOXO4, FOXO6, FOXP1, FOXP2, FOXQ1, FZD1, GABPB1, GAS6, GATA2, GATA6, GBX1, GBX2, GLI1, GLIS2, GLIS3, GPBP1, GPBP1L1, GRHL1, GRHL2, GTF2A1, GTF2A1L, GTF2H1, GTF2H5, GTF2I, GTF2IRD1, HBP1, HDAC7, HDAC9, HELT, HES1, HES2, HES3, HES4, HEY1, HEY2, HIC1, HIF3A, HIPK2, HIVEP1, HIVEP2, HLTF, HMG20A, HMGA1, HMGA2, HMGB1, HMOX1, HNRNPD, HNRNPK, HOXA13, HOXA3, HOXA9, HOXB7, HOXC9, HTT, ID1, ID2, ID3, IKBKB, IRAK3, IRF1, IRF2, IRF7, ISL1, IWS1, JAZF1, JDP2, JUN, JUNB, JUND, JUP, KAT2B, KAT5, KAT6A, KAT6B, KCTD1, KDM3A, KDM5A, KDM5B, KLF10, KLF11, KLF12, KLF13, KLF15, KLF16, KLF3, KLF4, KLF5, KLF6, KLF7, KLF9, KRAS, LBX1, LCOR, LDB1, LEF1, LHX1, LHX2, LHX4, LIF, LMO4, LMX1B, LRP8, LTF, LZTS1, MACROH2A1, MAFA, MAFF, MAFK, MAP3K7, MAPK11, MAPK9, MAPKAPK3, MAX, MAZ, MDFI, MECOM, MED24, MEF2C, MEF2D, MEIS1, MEIS2, MEOX1, MESP1, MGA, MKKS, MKX, MLX, MLXIPL, MNT, MNX1, MORF4L1, MORF4L2, MRPL36, MRTFA, MSL3, MSX1, MTA3, MTDH, MXI1, MYB, MYC, MYCN, MYNN, NAA15, NAB2, NACC2, NCOA6, NEUROG2, NFAT5, NFATC1, NFATC2, NFATC3, NFATC4, NFIA, NFIB, NFIC, NFIL3, NFIX, NFKB2, NFKBIA, NFKBID, NFX1, NFYA, NGF, NKX2-3, NKX3-2, NKX6-1, NKX6-2, NKX6-3, NOCT, NOTCH1, NPAS2, NR1H2, NR2C1, NR2C2, NR2F1, NR2F6, NR3C1, NR3C2, NR4A2, NR4A3, NR6A1, NRF1, NTHL1, ONECUT2, OPTN, ORAI1, ORAI3, OSR1, OTX2, OVOL1, OVOL2, PASD1, PAX3, PAX6, PAX8, PBX3, PCBD1, PCGF2, PDLIM1, PER1, PER2, PHC2, PHF20, PHTF2, PIAS1, PIM1, PKNOX1, POGZ, POLR1G, POLR2H, POU3F2, POU3F3, PPARGC1B, PRCC, PRDM1, PRKAA2, PRKCD, PRKCE, PRKCZ, PRKD2, PSMA6, PTCH1, PTHLH, PTTG1IP, RARA, RB1CC1, RBBP8, RBCK1, RBFOX2, RBPJ, RBPJL, RCOR1, RCOR2, REL, RELB, RERE, RFX1, RFX3, RFX4, RIGI, RIPK1, RIPK2, RIPK4, RNF10, RNF19A, RPS6KA1, RPS6KA5, RREB1, RXRA, SALL1, SATB2, SCARF1, SCRT1, SETD6, SF1, SHH, SIAH1, SIK1, SIM1, SIN3A, SIX2, SIX5, SKOR1, SLC2A4RG, SMAD2, SMAD3, SMAD6, SMAD7, SMARCA4, SMARCA5, SMARCB1, SNAI1, SNAI3, SOX11, SOX12, SOX17, SOX21, SOX4, SOX9, SP2, SP3, SP4, SP8, SPEN, SRCAP, SREBF1, SREBF2, SRF, STAT3, STAT5B, SUPT6H, TAB2, TACC3, TAF10, TAF1B, TAF4, TAF6L, TAF9, TBK1, TBL1X, TBP, TBPL1, TBX18, TBX20, TCF20, TCF25, TCF3, TCF7L2, TEAD1, TEAD2, TEAD3, TEF, TFAP4, TFB1M, TFEB, TGFB1, TGFBR3, TGIF1, THRB, TICAM1, TLE1, TNFAIP3, TNFRSF11A, TNFSF4, TP63, TRADD, TRAF3, TRAF6, TRERF1, TRIB1, TRIB2, TRIM25, TRIM31, TRIM32, TRIM38, TRIM62, TRIM8, TRPS1, TSC22D2, TSC22D3, TSC22D4, TXN, UBC, UBE2V1, UBR5, UBTF, UFL1, URI1, USF2, VAV1, VDR, VEGFA, VEZF1, VPS72, WDR11, WWP2, YAP1, YWHAZ, YY1, ZBTB1, ZBTB20, ZBTB4, ZC3H12A, ZEB1, ZEB2, ZFHX3, ZFP28, ZFP36L1, ZFP36L2, ZFP37, ZFPM1, ZHX1, ZHX2, ZIC2, ZIC5, ZKSCAN5, ZMYM2, ZMYND8, ZNF12, ZNF217, ZNF219, ZNF274, ZNF292, ZNF354A, ZNF367, ZNF384, ZNF396, ZNF398, ZNF423, ZNF436, ZNF438, ZNF467, ZNF496, ZNF628, ZNF630, ZNF665, ZNF668, ZNF696, ZNF750, ZNF770, ZNF789, ZNF790, ZNF83, ZRANB2, ZSCAN21, ZSCAN23, ZSCAN30, ZXDC
